Gene lists read by software from the paper's tables and supplementary files (Rummagene). Names were converted to human gene symbols, whatever the organism studied; row order is not kept.

Genes (14): CHDH KRT5 KRT14 DSG1 GSN PPL GJA1 CLDN1 RPLP0 KRT6A EVPL KRT10 KRT6B ITGB6
Column: mmc1.docx-0-Unnamed_0

Paper: PMC13631632
